Paper: PMC3246739
Gene lists read by software from the paper's tables and supplementary files (Rummagene). Names were converted to human gene symbols, whatever the organism studied; row order is not kept.

Column: v1.xml-Table_1-Gene
Genes (5): PCDH8, CIC, IDH1, IDH2, NOTCH1
